Paper: PMC11577419
Gene lists read by software from the paper's tables and supplementary files (Rummagene). Names were converted to human gene symbols, whatever the organism studied; row order is not kept.

Column: tx4c00168.nxml-Table_2-P450; tx4c00168.nxml-Table_3-P450; tx4c00168_si_001.xlsx-Table_S3-Unnamed_0
Genes (11): CYP1A1, CYP1A2, CYP1B1, CYP2A6, CYP2B6, CYP2C19, CYP2C8, CYP2C9, CYP2D6, CYP2E1, CYP3A4

Column: tx4c00168_si_001.xlsx-Table_S5-Unnamed_0
Genes (6): CYP1A2, CYP2B6, CYP2C19, CYP2C9, CYP2D6, CYP3A4
